Paper: PMC9082550 (part 2 of 2)
Gene lists read by software from the paper's tables and supplementary files (Rummagene). Names were converted to human gene symbols, whatever the organism studied; row order is not kept.

Column: DataSheet6.xls-cognitive_disorder_model-CCI_with_memory_impairment
Caption: Click here for additional data file
Genes (72): ADAM32, ADAMTS2, ALB, ANKRD1, ANO2, APH1B, APOLD1, ATF3, BMP4, BTG2, C1QC, CALB1, CALB2, CBLN1, CD68, CFTR, CLIP3, CLSPN, DCHS2, DCST1, DGCR2, DUSP5, ENPP3, ETNPPL, FKBP6, GDF7, GIMAP4, GJA5, GRIFIN, H2AC12, HEPH, HPD, HSPB1, ITGAL, ITPRID1, KCNV2, LAMA1, LGALS9, LIPG, LRRC25, LSP1, MEI1, MRPL53, NDUFA10, NWD1, OPN4, OTOP3, P2RY10, PCDHB6, PHYHD1, PHYKPL, PNPLA2, PNPLA7, PRG4, RBP1, ROMO1, RPUSD2, SH2D4B, SIX2, SLC24A5, SLC27A2, SLC5A11, SOX18, SULT1A1, TBCB, TIPIN, TMEM91, TNNT1, TRMT61A, TWIST1, VWC2L, YIPF7

Column: DataSheet6.xls-cognitive_disorder_model-Cognitive_aging
Caption: Click here for additional data file
Genes (285): A2M, ACADVL, ACTB, ADK, AGO2, AIF1, AK3, AKAP1, ALDH9A1, AMPH, ANGPTL4, ANXA4, AP2B1, AP2S1, ARF1, ARHGEF6, ARL1, ARPC1B, ASIC2, ASPNAT, ASS1, ATP1A3, ATXN10, B3GAT2, BCAS1, BCHE, BET1L, BHLHE41, C1GALT1, C3, CA3, CACNA2D3, CAMK1G, CAND1, CAPZB, CASK, CBY1, CD14, CD247, CD37, CD55, CD59, CD63, CD74, CD81, CD86, CDK5R1, CFH, CIB1, CLDN11, CLINT1, CMTM6, CNTN4, COL3A1, CRABP1, CSNK1D, CTSD, CTSE, CUX1, CYBA, CYP51A1, DCLK1, DDB1, DECR1, DHRS4, DKK3, DUSP3, DYNC1I1, EDNRB, EEF1D, EHD4, EIF4EBP1, EPN2, EXOC3, F11R, F2R, F3, FAAH, FAF1, FAH, FAU, FBLN2, FKBP4, FNBP1, FUCA1, FXYD1, FXYD3, FXYD5, GABBR1, GABRP, GALM, GCNT2, GGTA1, GHITM, GLRA2, GLRX3, GNAI2, GNPAT, GOT1, GPNMB, GPR12, GPX1, GRIN1, GRIP2, GRK6, GRN, GSTA5, GSTP1, HAGH, HAPLN2, HAUS1, HEXA, HIGD1A, HK2, HLA-DMB, HMOX2, IARS1, ID4, IER5, IFITM3, IL3, IREB2, ISCA1, KCND3, KCNF1, KCNJ6, KCNMA1, KCNMB4, KIDINS220, KLC1, KNG1, LAMP2, LAPTM5, LCAT, LGALS1, LPL, LTC4S, MAGED1, MASP1, MERTK, MGP, MOBP, MOG, MPEG1, MPZL1, MSN, MSRA, MT1A, MT3, MTOR, MX1, MYCN, MYO16, NALCN, NAP1L3, NDRG2, NEFL, NEK6, NFYC, NINJ2, NLGN3, NMBR, NOL3, NPC2, NUDT4, NUFIP1, NUP50, ODC1, P2RY12, P2RY6, PABPC1, PAK2, PBLD, PCMT1, PCYOX1, PDIA4, PDK2, PDP1, PFN1, PGD, PI4KB, PICALM, PIP4K2B, PIP4K2C, PKM, PLA2G4A, PLAAT3, PLEC, PLIN2, PMP22, POLR1A, POU3F1, PPID, PPM1B, PRKCH, PSMB9, PSME1, PSME2, PTPN11, RAB12, RAB13, RAB3A, RAB3D, RAP2B, REM2, RFC1, RFNG, RGCC, RGS14, RGS3, RGS7, RPL10, RPL4, RPL41, RPLP1, RPS12, RPS14, RPS15, RPS17, RPS19, RPS20, RPS25, RPS8, RPSA, S100A4, S100A6, SAR1A, SCAMP1, SCAMP3, SCN10A, SEPTIN7, SERINC5, SERPING1, SGK1, SKAP2, SLC12A2, SLC15A3, SLC15A4, SLC17A6, SLC1A3, SLC31A1, SLC44A1, SLC6A6, SLC7A10, SMOC1, SOD1, SOD3, SPA17, SPARCL1, SPATA2, SPATA6, SPDYA, SREBF1, SREBF2, ST6GALNAC1, ST6GALNAC3, STAT3, STMN4, STXBP5, SUCLG1, SYNE1, SYNGR2, SYNPR, TBXAS1, TBXT, TCN2, TCP1, TGFBR2, TMOD1, TSPO, TTR, TUBB3, TYROBP, UBE2V2, UBQLN1, UGT1A1, UGT8, USF1, USP2, VAMP5, VKORC1, WDR7, WIPF1, XRCC1, ZNF461

Column: DataSheet6.xls-cognitive_disorder_model-AD_CCI_with_memory_impairment
Caption: Click here for additional data file
Genes (11): APOC1, BAIAP3, BCL6B, C4B, CCN1, CTXN3, IRAG1, LAMC3, TMEM106A, TPBG, TSC22D4

Column: DataSheet6.xls-cognitive_disorder_model-AD_Cognitive_aging
Caption: Click here for additional data file
Genes (98): AGT, ALDH6A1, ANP32B, ANXA5, APLP2, APP, ASNS, ATP1A1, ATP2B2, BMP6, C1QB, C1S, CALM3, CCND1, CD44, CDC42, CHN2, CLU, CRYAB, CSRP1, CTSB, CYP4F2, DCN, DLAT, DPYSL3, ECI1, EGFR, EIF5, FEN1, FTH1, GAMT, GM2A, GNB1, GRIA2, GRM7, GSN, GSPT1, HMGN2, HOMER1, HTR2C, KCNAB1, KCNIP4, KIF1C, LGALS3, LGALS8, MAGI3, MAPK1, MAPK10, MCL1, MTPN, MYO1C, NFIX, NID1, NOLC1, NQO1, NSF, NUP62, PAK1, PCSK6, PCYT1A, PKIA, PLEKHB1, PLPP3, PRKAR1A, PRKCB, RAB2A, RAC1, RASD2, RGS4, RPL13A, RPS5, RPS6KA1, RYR2, S100B, SFPQ, SLC11A2, SNRPN, SPON1, SRSF5, SSTR2, STMN2, STXBP1, SV2B, SYN1, SYNGR1, SYT4, TF, TGFB2, TGFBR1, THY1, TIMM22, TPM3, TPM4, TPP1, UNC5A, VIM, WNK1, ZDHHC2

Column: DataSheet6.xls-cognitive_disorder_model-AD_HD
Caption: Click here for additional data file
Genes (772): AAGAB, AASDHPPT, ABCA9, ABCC3, ABCE1, ACACB, ACAD11, ACADSB, ACSL4, ACTN2, ACVR2A, ACYP1, ADCY2, ADD3, ADRB2, AGGF1, AIMP1, AKAP11, AKAP12, ALCAM, ALKBH5, AMD1, AMPD3, AMPH, ANKFY1, ANKS1B, ANO8, AP1S2, AP3M1, AP3S1, APBA1, APC, APOL4, APOL6, AQP4, ARB2A, ARHGAP23, ARHGEF10, ARHGEF3, ARHGEF7, ARHGEF9, ARID2, ARID4A, ARIH2, ARPC5, ARRDC4, ARSD, ARV1, ASMTL, ASTN2, ATF2, ATF7, ATP11B, ATP2B1, ATP5MK, ATP5PB, ATP6V1D, ATP6V1H, ATP8A2, ATXN7, AZGP1, AZI2, B3GALT4, B3GALT6, BCAP29, BCL6, BIRC3, BKGD, BLTP1, BNIP3, BOC, BPNT2, BRCC3, BTBD8, BTNL9, BUB3, C11orf58, C3orf38, C5orf24, CAB39, CACNA1B, CACNB1, CACNB4, CACNG3, CAP2, CAPRIN1, CAPZA1, CASP8, CASQ1, CAV2, CBS, CCBE1, CCDC198, CCDC88A, CCDC93, CCNE2, CCNG2, CCNL1, CCNY, CCT2, CD24, CD46, CD58, CDC27, CDC37L1, CDH11, CDK5R2, CDS1, CELF2, CELF5, CETN3, CFAP263, CHD1L, CHD2, CHN1, CHRM1, CLASP2, CLCNKB, CLIP1, CLK4, CLN5, CMAS, CMTM5, CNKSR2, CNN2, CNP, CNTFR, CNTN1, CNTNAP2, COPS7A, COPS8, COQ5, CORO2B, COX10, COX11, COX16, COX7C, COXFA4, CP, CRH, CRKL, CROT, CRTAP, CRYZ, CSMD1, CSPG4, CTNNA2, CTNNB1, CTSZ, CUL4B, CWF19L2, CX3CL1, CX3CR1, CYCS, DAB2, DAP3, DAZAP2, DCAF17, DDR1, DDR2, DENND4A, DENR, DIAPH2, DIS3, DLG1, DNAH7, DNAJA2, DNAJB2, DNAJC19, DPY19L1, DPYD, DRC2, DSC2, DSP, DTNA, DUOX1, DUSP1, DUSP14, DUSP6, DYRK1A, DYRK2, ECSCR, EFHC1, EFNB1, EGLN1, EIF4A2, EIF5A, ELF1, ELOVL4, ENAH, ENC1, EP300, EPB41L1, EPC2, EPS15, EPS8, ERICH1, ERLEC1, ETV6, EWSR1, EXOSC3, FADS2, FAIM, FAM107B, FAM135A, FAM199X, FAM3C, FAM76B, FAM91A1, FARSB, FBLN5, FBXO2, FGF1, FGF12, FGF2, FGFR2, FHL1, FKBP11, FLI1, FMN2, FMNL2, FOSL2, FOXC1, FOXN2, FRG1, FTL, FZD8, G2E3, G3BP2, GABARAPL2, GABRG2, GADD45B, GAS2L3, GAS7, GBP1, GBP3, GDI2, GET1, GFPT2, GFRA1, GGA2, GGNBP2, GIN1, GK, GNA13, GNAQ, GNG3, GOPC, GP1BA, GPAM, GPATCH2, GPBP1L1, GPIHBP1, GPR22, GPR34, GRIA1, GRIA3, GRIA4, GRIK2, GRIN2A, GTF2H2, GTF2IRD1, GTF3C3, GYG2, HBS1L, HCN3, HDAC7, HDAC9, HECTD1, HECW2, HELQ, HHATL, HIF3A, HIGD1A, HINT1, HIP1, HIPK1, HIPK2, HIPK3, HIVEP1, HIVEP3, HLA-DQA1, HLA-E, HNRNPA2B1, HNRNPDL, HNRNPM, HOPX, HPCAL4, HS2ST1, HS3ST2, HSF2, HSPA14, HSPB8, HTATIP2, HYCC2, ID4, IDH1, IFI16, IFNAR1, IFT57, IGBP1, IGF1, IGF1R, IGFBP5, IGFBP6, IL10RB, IL20RA, INO80D, INSR, INTS11, ITGB1, ITGB3, ITGB3BP, ITIH2, ITIH5, ITPRID2, JKAMP, JUNB, KCNJ5, KCNQ2, KCNS3, KCTD20, KHSRP, KIAA1143, KIFAP3, KLHL9, KPNA5, KRR1, KRT7, L3MBTL2, LANCL2, LDHA, LDOC1, LEPROTL1, LGI4, LIMK1, LINGO1, LMBR1, LMTK2, LRRC46, LSM5, LTBP2, LYPLA2, LZIC, MACF1, MAFF, MAGI1, MANBAL, MAP1B, MAP2, MAP3K12, MAP3K3, MAPK11, MAPKAP1, MAPRE3, MAT2B, MATR3, MBD2, MBD4, MBNL1, MBOAT2, MCHR1, MDH1, MECP2, MED23, MED25, MEGF11, METAP2, METTL3, MFAP3, MIB1, MKRN1, MKRN2, MLLT10, MMUT, MPHOSPH9, MPZ, MRAS, MRPL13, MRPL15, MRPL19, MRPL27, MRPS23, MRPS31, MS4A6A, MT1H, MTA3, MTDH, MTMR3, MTMR4, MTMR6, MTPAP, MTR, MTRES1, MTRFR, MTRR, MYBPC1, MYLK, N4BP2L2, NAMPT, NAPG, NASP, NAV2, NCKAP1, NCOA1, NDST1, NDUFB1, NELL2, NEURL1B, NF2, NFYA, NFYB, NHLRC3, NIPSNAP3B, NLGN2, NMD3, NMUR2, NOL4, NOTCH2, NPTXR, NR1D1, NRIP3, NSD1, NSUN3, NT5DC1, NTNG1, NUCB2, NUP160, NUP214, ODAD1, OMA1, OSBPL1A, OSBPL8, OSGIN2, OTUD7B, OXR1, PABPC1L, PACSIN1, PAIP2, PALM, PALS1, PAPPA, PCDH10, PCDH11X, PCDH7, PCDHB4, PCLAF, PCLO, PCMTD1, PCOLCE2, PCP4, PCP4L1, PCSK2, PDCD4, PDCD6IP, PDE12, PDGFA, PDHA1, PDK4, PDS5B, PDX1, PECR, PELI2, PER3, PEX3, PGGT1B, PGRMC1, PHAX, PHF21A, PHF3, PHIP, PHLDA1, PIAS3, PIGB, PIK3C2A, PIK3C3, PIP5K1A, PIPOX, PIWIL2, PKD1, PLEKHA3, PLEKHF2, PLPBP, PMAIP1, PNKD, POLR2A, PPARD, PPARGC1B, PPFIA1, PPIC, PPM1A, PPM1K, PPP1CC, PPP1R3E, PPP1R8, PPP1R9A, PPP2R1B, PPP2R5E, PPP3CB, PPP4R2, PPT1, PPTC7, PRDM10, PRELP, PREX1, PRKAG2, PRLR, PRORP, PRPF18, PRPF40A, PRPSAP1, PRR12, PSMA2, PSMA4, PSMB1, PSMD11, PSMD12, PSMG4, PTGR3, PTPN14, PTPN23, PTPRS, QKI, RAB18, RAB21, RAB27B, RAB31, RAB33B, RAB3B, RAB3IP, RAB4B, RAB5C, RAB6B, RBBP4, RBBP6, RBL2, RBM15, RBM27, RBM39, RBM47, RBM5, RBMX, RCN2, RDX, RECK, RELCH, RERE, RERG, REV1, RFPL3, RGMB, RGS1, RGS12, RHEB, RHPN2, RICTOR, RIOK1, RIT1, RNF123, RNF13, RNF14, RNF150, RNF170, RNF19A, RNF6, RNF7, RNGTT, RNPS1, RORA, RPH3A, RPL34, RPL35, RPL35A, RPRD1A, RPS6KA3, RPS9, RRBP1, RSL24D1, RTL6, RYK, S100A8, SACM1L, SAP30, SBF2, SCOC, SDC3, SDCCAG8, SDHD, SEC24A, SEMA3F, SENP7, SERPINB1, SETD7, SFRP1, SFT2D1, SFTPB, SFXN4, SH3GL3, SH3GLB1, SHANK2, SHISAL1, SI, SIKE1, SIRAL1, SKIL, SLC15A2, SLC25A33, SLC2A13, SLC2A3, SLC35A4, SLC39A13, SLC39A2, SLC39A6, SLC4A1AP, SLC4A4, SLC4A8, SLC6A15, SLC6A8, SLC7A5, SLK, SMAD2, SMAD4, SMARCA5, SMCHD1, SNAP23, SNX10, SOAT1, SOCS7, SOS2, SOX15, SPART, SPCS3, SPIRE2, SPRY2, SPRYD3, SPTAN1, SRGN, SRP54, SRPK2, SRR, SRRM2, SS18, SSBP3, SSRP1, ST7L, ST8SIA4, STAG1, STAU2, STEEP1, STK17B, STK38L, STXBP6, SUB1, SUSD4, SWAP70, SYNJ1, TAC1, TAF11, TAF1B, TAPBP, TAPT1, TAS2R14, TAX1BP1, TBC1D15, TBC1D20, TCEA1, TCEAL1, TFB2M, TFE3, TGFB3, TIA1, TICAM2, TIMM17A, TIPRL, TLE4, TLK1, TLN1, TMED10, TMED4, TMED8, TMEFF2, TMEM106B, TMEM14B, TMEM164, TMEM167B, TMEM50A, TMEM50B, TMOD2, TMOD3, TMX3, TNFAIP2, TNFRSF1B, TNXB, TOB2, TOMM34, TPMT, TPP2, TRAF5, TRIM33, TRIM41, TRIM52, TRIP12, TRPC1, TRPM7, TSBP1, TSPAN3, TTC33, TUBGCP6, TXNDC12, TXNL1, TXNRD1, U2AF1, UAP1, UBE2A, UBE2B, UBE2D1, UBE2Z, UBE3A, UBQLN2, UGP2, UQCRC2, USP12, USP19, USP37, UTRN, UXS1, VAMP4, VDAC1, VDR, VPS13A, VPS41, VPS50, VRK2, VTA1, WASHC4, WBP11, WBP4, WDR20, WDR5B, WNT5A, XPA, XYLB, YIPF5, YME1L1, YWHAQ, ZBTB44, ZC3H18, ZCCHC7, ZDHHC8, ZFAND5, ZFP36L1, ZIC2, ZKSCAN1, ZNF117, ZNF12, ZNF24, ZNF25, ZNF281, ZNF362, ZNF391, ZNF529, ZNF548, ZNF567, ZNF616, ZNF627, ZNF654, ZNF711, ZNF74, ZNF777, ZNG1A, ZNRF1, ZSCAN29

Column: DataSheet6.xls-cognitive_disorder_model-CCI_with_memory_impairment_HD
Caption: Click here for additional data file
Genes (24): ABHD10, ALOXE3, ARC, CARTPT, CD151, CD3E, CLCF1, FAM111A, GPR160, HMGCS2, KIF14, KLHL14, LILRB3, NTRK1, NXPH3, OXTR, PLA2G3, PRLHR, PTGER3, RARRES1, RIN1, RPL39L, SLC18A1, SLC2A9

Column: DataSheet6.xls-cognitive_disorder_model-Cognitive_aging_HD
Caption: Click here for additional data file
Genes (117): ACADL, ADPRH, ANXA3, ANXA7, APOBEC1, APOE, ARRDC3, ASAH1, ASCL1, ATP6V1B2, B2M, BIRC2, BMP7, CASP4, CCN2, CD48, CD53, CDH13, CDH23, CHGA, CLSTN3, CPLX2, CST3, CTSH, CTSS, DCTN1, DEK, DHX40, DMTF1, DNM1L, DSCAM, ECHDC1, EGR4, EIF2B5, EIF4E, ELOC, ELOVL6, EMD, ENO3, FKBP1B, FYN, GALC, GALNT7, GJB1, GPR37L1, GPX3, GPX4, GRM3, HMGCR, ID3, IGF2, IGFBP2, IGHMBP2, IGSF1, IL18, ITIH3, ITPR2, KCNA3, KCNV1, KIT, LGMN, LUM, LYZ, MAL2, MAOB, MARK3, MAS1, MDK, MGST1, MINPP1, NFE2L2, NR4A2, PHLDB1, PHTF1, PLD1, PPP1R2, PRKAR2B, PRNP, PROS1, PRPS1, PTPRD, PTPRO, RAB11B, RASD1, RASGRP1, RBM3, RENBP, RNF138, RNF4, ROBO1, RPL7, RPS27, RPS29, S100A3, SCN2B, SCPEP1, SDC2, SH3GL2, SLC33A1, SLC9A3, SLCO1C1, SLCO2B1, ST14, SYT5, TEP1, TIMP2, TNFSF4, TPT1, TREH, TRIM23, TRIP10, TRPC4, TSPAN2, VMP1, VTN, WRNIP1, XDH

Column: DataSheet6.xls-cognitive_disorder_model-AD_CCI_with_memory_impairment_HD
Caption: Click here for additional data file
Genes (7): HEYL, HPRT1, MFF, MGAT2, MKI67, NFS1, OCLN

Column: DataSheet6.xls-cognitive_disorder_model-AD_Cognitive_aging_HD
Caption: Click here for additional data file
Genes (44): ABCA2, AGPAT4, ALAD, APOD, CNN3, COX7B, DNAJA1, DPP6, EEF1A1, FCGR2B, GLRB, GNAZ, HAPLN1, IL6ST, KIF3C, LAMP1, LMO3, MAP2K6, MAPK9, MYO1E, NQO2, NTRK2, NUCLEOLIN, NUP153, PDE1A, PDE8A, PFN2, PPP1R10, PPP2R2C, PRDX1, RAB11A, RNASE4, RPL15, RPL5, RPS24, RPS3A, SERPINI1, SVOP, SYN3, TFRC, TGFA, TPM1, TSNAX, WIF1
